Source: Rummagene, which extracts columns of genes from supplementary tables. Genes are given as human symbols even where the study used another organism, and not in the table's order.

Genes (6): CD2 C7 CD4 C4A C3 C6
Column: NRR-16-362.nxml--Unnamed_3
Caption: **Table 1**  Patient demographics, injury characteristics, functional outcomes, and complicationsHighest levelC3C4T11C7T4C6

Paper: PMC7896202
